Paper: PMC10784786
Source: Rummagene, which extracts columns of genes from supplementary tables. Genes are given as human symbols even where the study used another organism, and not in the table's order.

Column: v1.xml-TABLE_I-Marker
Genes (10): CD44, FOXJ1, ITGA6, KRT5, KRT8, MUC5AC, NGFR, PDPN, SCGB1A1, TP63
